Source: Rummagene, which extracts columns of genes from supplementary tables. Genes are given as human symbols even where the study used another organism, and not in the table's order.

Genes (16): ADGRV1, ANAPC4, ANKRD10, ATP1B2, BCL11B, DLEU7, FTO, MAPK8IP3, MSRB3, POC5, ROBO2, SKAP1, SOX5, STX4, TRAM1, WNT3
Column: fendo-13-896369.nxml--Gene
Caption: as IVs in this study. The detailed information of the IVs is displayed in **Table 1**  SNPs used as genetic instruments in the Mendelian randomization analysesADGRV1SOX5MSRB3FTOSTX4MAPK8IP3TRAM1ATP1B2RP11-428L9.2WNT3POC5BCL11BANAPC4DLEU7LINC01876SKAP1AP001482.1ROBO2ANKRD10

Paper: PMC9174907
